Paper: PMC6328378
Source: Rummagene, which extracts columns of genes from supplementary tables. Genes are given as human symbols even where the study used another organism, and not in the table's order.

Column: main.nxml--Symbol
Caption: In this analysis, MIG-6 was the only gene whose expression was predictive of survival (**Table 5**)  Univariate Analysis of Candidate GenesLUMLowHighTIMP1BHLHB2FN1TM4SF1Mig-6SER2
Genes (73): ACBD5, ADORA2B, AKAP12, ALB, ANGPTL4, APOE, AREG, ARL4C, ARRDC3, ATP8A2, B2M, BAG3, BGN, BHLHE40, BMP4, BNIP3L, CA9, CCL2, CKB, CTSB, CTSL, CXCL11, CXCL8, DDIT3, DEPP1, EFNA1, ERRFI1, F10, FCER1G, FLNA, FLNB, FN1, GPNMB, GPX3, GRB2, HP, HSPA1A, KDM3A, LCP1, LDHA, MGP, MMP7, MT1E, MT1G, NDRG1, ORM1, PDK1, PDLIM3, PERP, PGK1, PHLDA1, PLAAT3, PMEPA1, PTMS, RNASE1, SERPINA3, SERPINE2, SERPING1, TACSTD2, TAP1, TFF3, TGFBI, TGM2, TIMP1, TM4SF1, TNS4, TXNIP, UBR5, VEGFA, VIM, WNT11, ZNF142, ZNF16

Column: main.nxml--Candidate_Gene
Caption: In this analysis, MIG-6 was the only gene whose expression was predictive of survival (**Table 5**)  Univariate Analysis of Candidate GenesLUMLowHighTIMP1BHLHB2FN1TM4SF1Mig-6SER2
Genes (7): BHLHE40, ERRFI1, FN1, JAG2, LUM, TIMP1, TM4SF1

Column: main.nxml--Candidate_Gene_Expression
Caption: In this analysis, MIG-6 was the only gene whose expression was predictive of survival (**Table 5**)  Univariate Analysis of Candidate GenesLUMLowHighTIMP1BHLHB2FN1TM4SF1Mig-6SER2
Genes (6): BHLHE40, FN1, JAG2, LUM, TIMP1, TM4SF1
